Paper: PMC3056486
Gene lists read by software from the paper's tables and supplementary files (Rummagene). Names were converted to human gene symbols, whatever the organism studied; row order is not kept.

Column: v1.xml-Table_3-Gene
Genes (7): HTR3D, PTPRC, HTR3E, HTR3A, CDKN2A, ACTG2, HTR3C
